Source: Rummagene, which extracts columns of genes from supplementary tables. Genes are given as human symbols even where the study used another organism, and not in the table's order.

Genes (6): EXOSC1 EXOSC2 EXOSC6 EXOSC8 EXOSC9 MRPL28
Column: main.nxml--P_value
Caption: sets were largely congruent, except low MLBS (maximum likelihood bootstrap support) of some nodes (**Table 4**)  Statistics for different data sets used in phylogenetic analysesp5p6p7p8p9p10p11p12p13p14p15

Paper: PMC6114257
